Paper: PMC13279697
Gene lists read by software from the paper's tables and supplementary files (Rummagene). Names were converted to human gene symbols, whatever the organism studied; row order is not kept.

Column: Table2.xlsx-Table_S2_293T_GP-IP_results-Protein
Genes (325): SEC13 AK2 TKT RPLP2 TXN RPL9 HSPA1B SETSIP DDX39B TJP1 SUPT5H RAB10 RPL18 GANAB TUBB4B PARK7 SOD1 RANBP1 ISYNA1 HNRNPH1 YWHAB H2BC12 SNRPA1 PPP1CA RPLP1 PGD S100A13 CCT4 EIF5A ANP32E RPS16 RPL12 SUMO3 HSP90AB1 ACLY ARIH1 HNRNPK RPL22 SYNCRIP LDHB LMNA KRT81 ANXA2 HMGCS2 RPL5 CCT3 HNRNPF TIGD6 FAM149A EIF4H PEBP1 CFL1 NACA CCT2 SLC3A2 TALDO1 MSN SND1 G3BP1 DNAJA3 OLA1 ARF3 HNRNPH3 RPS2 SRP9 LAMP2 SUPT16H TUBA1B HACD3 EEF1G IPO5 TUBAL3 KPNA3 EIF3J FASN RPS3A CPNE2 USP5 EIF4A1 UBE2L5 RAB1A CDC42 COPB2 APRT NDUFS3 MAP1B FKBP4 LRRC59 PKM RPS12 TP53 PARP1 KARS1 XRCC5 COPA SLC25A31 PTGES3 PRPF8 NPC1 HNRNPA2B1 ENO1 TAGLN2 SNRPD3 S100A11 CKB PSMC3 SSR4 ARHGDIA PPM1G CCT5 KRT2 S100A10 PCBP1 NPM1 MIF KRT7 HSPB1 EEF1D PSMD4 RPS7 ANP32A PHB2 CAND1 KRT8 PRDX2 ALDOA ZRANB2 AHCY AKR1C3 RPS20 XRCC6 HPRT1 RPS4X GART PPIA TUBA4A PGAM1 ANP32B C1QBP UBA1 PCBP2 PRDX1 HSP90B1 ALB FLG2 YBX1 LASP1 EFTUD2 GSTP1 RPN2 RPS18 PSAP PIK3CG FLNB GAPDH EIF2S3 SNRPE COXFA4 CCT6A KRT78 RCN2 UCHL1 ATP5F1B BANF1 KRT6B YWHAZ RPS24 SF3A3 HSPE1 SKP1 HSPA5 SKIC8 EXOSC7 BLVRB FLNA H2BC1 KRT9 TUBB RPS17 FGG RPL38 SLC25A3 KRT1 CANX PRDX3 AKR1B10 ALYREF SFPQ HNRNPU KPNB1 SLC25A6 RPSA RUVBL1 SSBP1 LRPPRC EIF3D VDAC1 SRSF8 PCNA ALDH3A1 P4HB YWHAQ H2AC4 CALR TUBA1A ZNF207 DSP CALM3 HSPA4 ST13 ANXA1 HNRNPA1 TPM2 EEF1B2 DDX17 PRDX6 UGDH S100A4 AKR1B15 STMN1 HNRNPUL1 RPL23A CCT7 RPS19 PSMD11 CLIP1 LEO1 YWHAG RACK1 ACTB RPLP0 PDIA3 RPL7 ACAT2 SF3B3 CCT8 EEF1A1 PA2G4 MAPRE1 TPI1 TCP1 ACTA2 NME1 ATIC ALDOC HADHB PPP2R2D KRT14 DDX3X RPL11 PGK1 H4C1 ANXA5 CTTN PDIA6 RPS25 VCP HSPA8 AKR1C2 SSR1 ANXA4 ATP5F1A U2AF2 RPS3 KRT18 PLS3 RPS28 CAPNS1 VIM PRDX5 COPG1 ERICH6 RAN TIMM50 MDH2 CLIC1 PAF1 SSB PPIB CLTC SLC7A5 EIF4A3 PFN1 KHDRBS1 DARS1 NAP1L1 PDIA4 IMPDH2 LDHA HNRNPDL FERD3L MDH1 EIF2S1 RPS5 ACTN4 HSPD1 CKMT2 SDC1 HSP90AA1 YWHAE HNRNPD PHGDH RPL30 DCD KRT10 CSNK2A1 G6PD NUCLEOLIN MTHFD1 GPI PUF60 NQO1 PAICS KRT16 HSPA9 ALDH1A1 PSMC6 PHB1 DSTN KRT5 AGR2 EEF2 ATP5PO RPS10 RPN1
